Paper: PMC4690029
Source: Rummagene, which extracts columns of genes from supplementary tables. Genes are given as human symbols even where the study used another organism, and not in the table's order.

Column: genes-06-01076.nxml--Target
Caption: series of mutations in genes involved in the epigenetic regulation of transcription [28,29,30,31,32,33] (see **Table 1**)  Chromatin modifiers with possible relevance for lymphoma: an overviewWriterEraserReaderH3K4KMT2BKMT2FKMT2GKMT3C *KMT3EPRDM9SETMAR *EKDM5AKDM5BKDM5CH3K9KMT1D *KMT1EKMT6(A) *KMT8KDM3AKDM3BKDM4A *KDM4BKDM4C *KDM4DKDM7A *MINAH3K27KMT6BWHSC1KDM6BH3K36KDM8WKMT3AKMT3BH3K79DNADNMT3ADNMT3BDNMT3LR, E
Genes (24): DNMT3A, DNMT3B, DNMT3L, EZH1, KDM3A, KDM3B, KDM4B, KDM4D, KDM5A, KDM5B, KDM5C, KDM6B, KDM8, KMT2B, NSD1, NSD2, PRDM2, PRDM9, RIOX2, SETD1A, SETD1B, SETD2, SETDB1, SMYD3
